Paper: PMC11617449
Gene lists read by software from the paper's tables and supplementary files (Rummagene). Names were converted to human gene symbols, whatever the organism studied; row order is not kept.

Column: main.nxml-Table_1-Target
Genes (5): APOC2, AQP4, ATP13A4, BCAN, ADCYAP1R1
